Paper: PMC5752499
Gene lists read by software from the paper's tables and supplementary files (Rummagene). Names were converted to human gene symbols, whatever the organism studied; row order is not kept.

Column: oncotarget-08-109000.nxml--Gene
Caption: grown HG (dotted line) were shifted in LG (HG→LG) during the treatment with estradiol (**1**)  Primer pairsCYR61EGR3JUNEGR2E2F2E2F7CTGFIL8HPRTPPIA
Genes (10): CCN1 EGR2 EGR3 E2F2 JUN E2F7 HPRT1 CCN2 CXCL8 PPIA
